Paper: PMC10196361
Gene lists read by software from the paper's tables and supplementary files (Rummagene). Names were converted to human gene symbols, whatever the organism studied; row order is not kept.

Column: Table_1.xlsx-Table_S7-Table_S7_Highly_conserved_targeted_mRNAs_by_miR-142-5p_seed_with_aggregate_Pct_score_0_4_according_to_TargetScan_algorithm_using_H_sapiens_reference_database
Caption: the miRprimer software (38) following protocols described previously (39). Primer sequences are shown in **Supplementary Table S1**  Click here for additional data file
Genes (341): MGAT5, SLC22A23, ZBTB7A, TANC1, SLC71A1, SLC36A1, CCNT2, UCHL3, MAT2B, SLC4A4, TSPAN3, HOXD11, SEL1L3, BAMBI, HECA, TRIM3, HERPUD1, STK38L, GRWD1, TFAP2B, SUMO2, RPS6KA5, SMAD2, CAST, IGSF10, ZFPL1, GINM1, IFFO2, CREBRF, ZBTB43, ZBTB47, ANKRD33B, NCOA3, HS2ST1, CDH24, ARK2C, RCN2, MAPK6, MYO1C, ARID1B, TMEM108, SP9, CADM3, LHX9, TOR1A, CDK17, UBE2E3, ALG3, PANK3, RHOQ, CAMK2A, HOXB2, CACNG7, SART3, PLXNA2, PDGFRA, APPBP2, NPAT, PTPN4, MEX3D, DUSP2, ADAMTS1, PLEKHA7, SRGAP1, SPEN, HMGCS1, IRF2BPL, DLD, ROCK1, OSR1, GOSR1, EPN2, GDNF, ATL3, FBXO30, TSC22D2, TMOD1, HOXC12, CCNG2, KLF10, JAK1, SELENOT, HIPK1, ATG2B, TAFA1, NEDD4L, ZBTB34, ERN1, TBC1D9, SGTB, ULK1, SCOC, ROBO1, RERE, SNTB2, HECW2, SENP5, DHX40, SELENOK, ONECUT3, GPATCH2L, APPL1, BHLHE41, KCNQ3, RAB6B, PCGF3, CALN1, BNC2, IL18BP, GARRE1, CBX3, ZNF24, TCF4, STRN3, KCNB1, BMP2, LIG3, RNF150, ACTN4, BRWD3, KIT, FAM168A, PFKP, REST, ADGRB3, TMTC1, TCF21, ABHD5, MELK, MPPED2, ETV1, UBE2J1, PLEKHA3, ARHGEF12, DBNL, GRIN2B, CNNM2, SLC6A6, GPR75, LLPH, FEM1C, AKAP11, ARHGAP35, MAGI3, SLC24A2, ISM2, KLF11, YY1, ST6GALNAC3, CCDC92, MASTL, BAZ2A, PROX1, ZCCHC14, GPR37, CWC25, KPNA4, EYA4, MED12L, PUM2, MEX3A, BZW1, TCF12, ARMC8, EGLN3, NFATC3, MSH6, OTUD3, VANGL1, GOPC, CASD1, ACTR3, SGCD, C21orf91, NUCKS1, OSBPL6, ANKIB1, TMF1, MCL1, ZNF831, SOCS1, MINDY2, FGF12, SPOCK2, MYO1D, TGFBR2, TNIK, PRKG1, ENPP5, CPEB3, APLN, CEP97, FBXL3, DMD, ATG7, ATG16L1, DRC5, TNRC6C, RAB43, RAP1A, CYP26B1, POU3F3, ZBTB20, RC3H1, RAB11FIP5, FBXO21, TNS1, SSBP2, STK35, QKI, DIAPH2, FAM131B, PRPF40A, ANKRD17, ELAVL4, MED17, SUB1, MBD5, SLC23A2, SH3KBP1, ISY1-RAB43, VSTM4, MAML1, DDX5, SURF4, DNAL1, DDHD1, TUT4, CERCAM, ZFPM2, KCNK1, PBX1, LY75-CD302, HDLBP, TSPAN14, USP15, TMEM54, ALAS1, VMP1, RERG, EMC4, SPRY3, SERBP1, UNKL, KITLG, JCAD, RAPGEF1, YAF2, ARID1A, CDC37L1, DACH1, PPL, RYBP, TTPA, LRP12, FGF7, RGMA, FBXO3, AZIN1, FIGN, PAX6, RANBP2, TMEM184B, ST8SIA2, MARCHF6, SMCHD1, HHIP, SCN1A, SMURF1, SHISAL1, BLCAP, USP46, MSRB3, OTUD4, FGD5, TIFAB, BCLAF3, ACKR3, ASXL2, ARL4A, SH3D19, NFAT5, MFN1, TPPP, ZNF703, LRMDA, DCAF12, ADAMTS5, NETO2, GLCE, GADD45GIP1, BTBD7, CD302, FGD4, DERL2, RGS17, EPAS1, LRP1B, ATP13A3, CNTNAP2, ALX4, NEXMIF, TOGARAM2, RAB11B, RSF1, FAM107B, TOX2, KLHL14, COG3, BECN1, SYT7, EIF5B, BRD1, ACTC1, SLIT1, NCKAP1, CHSY3, SP2, GAS7, DCAF5, NBEAL1, SETD3, MYCN, FBRSL1, PTEN, ROCK2, RPS6KA4, HRK, NUP37, PTGR3, SREBF1, GLB1L, ONECUT2, MAFF, CYRIB, RFFL, MED14, LMX1A, PLAGL2, RPS6KA3, RGMB

Column: Table_1.xlsx-Table_S8-Table_S8_Highly_conserved_targeted_mRNAs_by_miR-191-5p_seed_with_aggregate_Pct_score_0_4_according_to_TargetScan_algorithm_using_H_sapiens_reference_database
Caption: the miRprimer software (38) following protocols described previously (39). Primer sequences are shown in **Supplementary Table S1**  Click here for additional data file
Genes (39): DSE, NFIC, ATP2B2, PHC2, SETD1B, NEURL4, CASK, CTDSP2, CALN1, RCC2, AMMECR1, AMMECR1L, DRGX, SLA, EMX2, MAPRE3, CDK6, HOXB2, NFIA, TCF7L2, FUBP3, MYEOV, GAP43, SMARCD1, BDNF, KMT5B, HRK, IFFO2, ZNF362, AJAP1, WIZ, SHANK3, AP1G1, NDST1, FZD5, ZCCHC24, NRCAM, BRMS1L, PITPNM2

Column: Table_1.xlsx-Table_S9-Table_S9_Highly_conserved_targeted_mRNAs_by_miR-92a-3p_seed_with_aggregate_Pct_score_0_4_according_to_TargetScan_algorithm_using_H_sapiens_reference_database
Caption: the miRprimer software (38) following protocols described previously (39). Primer sequences are shown in **Supplementary Table S1**  Click here for additional data file
Genes (904): PEX5L, HOXD10, USP31, DNAJB12, TCF21, DCHS2, GNAQ, CPEB2, RBPMS2, TNPO1, LRATD1, LHFPL2, RNF4, TMED5, CDC42, TRAF3, EN2, FCHO2, PTPRG, STRN, DLG5, CCNC, ABI2, ZDHHC23, SOCS5, SETD7, ASB7, PER2, KAT2B, ZDHHC5, GPM6A, FNIP1, NPC1, PIP4K2C, GPR180, TACC2, PTEN, NAA15, ADAMTS9, GALNT7, QKI, PDHB, UBE2W, GOLGA7, PWWP2A, NBEAL1, HSPE1-MOB4, BLTP1, SFMBT2, COPS2, PRKAB2, CPEB4, CDK16, PDE3B, TRIP12, KCNH1, HOXC8, MYCBP2, EPC2, MAP2K4, SLC25A32, TSC1, GOLGA4, GRAMD2B, RAP1A, STX7, KCNK10, RHPN2, PCDH11Y, FXR1, RNF141, RFX1, MBNL3, ITPR1, TBL1XR1, WWC1, WDFY3, CSRNP3, MARCHF4, ZBTB40, CEP350, TMCC1, ARPC2, FAM135A, LUZP1, ELOVL4, UVRAG, SMIM14, TCF4, CHRM2, CPLX1, CASK, GABRA3, IQGAP2, CD69, MBD2, FOXP2, ITGA8, DAG1, NACC2, RNF10, KLF3, DCX, RAB8B, SELENOT, DUSP10, ARL5B, RBM27, CEND1, ATP6V1B2, HAS2, TECPR2, DDX3Y, MAP4K2, PITPNC1, TBC1D8, CNOT2, NKX2-4, SIK1, DOK5, SETD1B, ESRRG, UBXN4, AFF3, FKBP1A, STK39, GRID2, PITPNM2, FOXP1, DCLK2, SOX4, TMEM255A, IKZF2, FAM81A, EIF4G2, PCOLCE2, ACTC1, MRPS25, FRY, DOCK5, PAX3, GRM7, CLIP4, ZDHHC3, NUFIP2, QSER1, CBFA2T3, AIFM2, MIER3, HAND1, SLC44A1, SGK3, SLC9A1, PDZD2, DPP10, PIK3R3, KCNJ3, FBXO28, PRPF40A, XRN1, RBM47, FOXN3, SOX11, SATB2, SLC12A2, SDC2, CSMD1, GDF11, KIF5B, GREB1L, DSTYK, SFXN1, RYR3, TTC9, ALKAL2, VPS54, RBL2, DAB2IP, CLDN11, LMTK1, ZNF654, EDEM1, HOXC12, NEURL1B, NOVA2, ZNF385B, KLF2, ZNF385D, IKZF4, RNF157, RNF180, NCOA3, CCDC186, ERGIC2, FAM20C, DDHD2, RBFOX2, ELK4, JMY, NSMAF, CNEP1R1, ESRP1, SLC7A11, BCAT2, PKDCC, SNAI1, PALLD, FST, GLCE, SETD5, BMP7, POFUT2, ITGA5, CTNNBIP1, NOL4L, YIPF4, ZNF532, SLC30A7, FBN2, JARID2, TBC1D19, WDR81, PRKCE, KALRN, RRN3, ST6GAL2, TRPM3, MARCHF8, OTUD4, TOP1, RBPJ, AFF4, HOXD11, GPR137C, SBK1, PTAR1, PIP5K1C, DNAJB9, ACTR3, TRAM2, FAM133B, LONRF3, PAXBP1, PGAM1, DAAM1, SIM2, OSBPL5, FBXO41, CDK5R1, GRIA1, ZNF521, FHL2, ZFP91, USP28, PDXDC1, HYCC2, SLC9A7, ITM2B, DNAJC30, RUNX1T1, GCLM, ING2, ZNF496, RFX3, HNRNPA0, EOMES, SLC25A36, ERBIN, PROX1, SMURF1, MORC3, ACOX1, GNS, IPO5, LCOR, PITPNA, NFAT5, FSTL1, BCL11B, SRPK2, ARPP19, SPTBN4, GPC6, LBX1, LIN28A, AFF1, TMCC3, FARP1, SSBP2, PMEPA1, TBC1D12, ATL3, USF2, DOCK9, DNAAF9, MED29, DDIT4, YWHAZ, XYLT2, BSN, PLEKHM1, ZNF804B, COG1, AGO3, TOR1AIP2, OXSR1, CCDC71L, SERTAD3, APPL1, ITPRID2, FAM110B, INSIG1, SERTAD2, DUSP6, FBXL17, PIK3AP1, TEAD1, CEP41, KMT2E, NRK, GPR158, KCNN3, GRHL1, TTLL7, LYST, EIF5A2, GLYR1, ZBTB18, PLEKHA6, SLC25A51, EFR3A, ADM, UNC79, PIKFYVE, MTDH, MMP16, TOB1, PLEKHB2, ARFGEF1, GLUL, JOSD1, KLHL31, B3GALT2, NLK, TMEM184B, DPP8, SP1, KLHDC10, EPHA8, AP1AR, SESN3, ANO8, ALX4, HECW2, C5orf24, PARP8, C21orf91, MAP1B, GRIK3, IDH1, HAS3, NECAP1, PLPP3, ROBO1, FHIP2A, BCL2L11, TBX20, MSRB3, CDCA7L, CTTNBP2, CDC42BPA, KLHL14, ANGPTL2, SPOCK2, MARCHF3, FRS2, PCDH10, PIK3CA, ZNF451, AURKA, NHLH2, ATP11A, CHST1, NUCKS1, DDI2, TFAP2A, OSER1, ZBTB46, ARID5B, TSSK6, BTG2, RFX7, RGS17, ERC2, SLC6A1, PTPRD, TRAK2, SEMA6D, TAGAP, HIVEP1, MAFK, BRMS1L, EPS8, NEDD4L, RANBP9, PHTF2, PANK3, GID4, TPCN1, NIPBL, ZNF287, FNDC3B, CUL3, MIA3, ATOSA, PDP2, UBE2G1, NRF1, NKPD1, PDCD6IP, RABGAP1L, BTLA, SORCS3, TTPAL, TNRC6B, ZFPM2, RGL1, MOSMO, TENT4A, NOVA1, FMN2, SEL1L3, LRRFIP2, NCKAP5, ZNF804A, CDC42EP2, CADM2, PIAS4, BSDC1, HNF1B, DMP1, GPRC5A, TMEM50B, ZCCHC2, TENT5A, CBLN4, KIF3B, ANO4, RNF38, ATP8B1, LATS2, RORA, DENND4C, NCOA1, AGGF1, CALN1, OTUD3, KLHL29, KLHL15, ZFYVE21, HCN2, ARHGAP29, RPL15, TFDP2, NOL7, ADAM23, PPP1R9A, SH3D19, TMEM229A, SUN1, IMPA2, PRKAR2B, PCDH1, CHSY3, ATG14, RAB14, JADE2, ANKRD44, MTF1, USP36, PAX5, NPNT, TULP4, NEFM, PLEKHG3, ARID1B, SLC12A5, XKR7, BMP2K, CFL2, AZIN1, G3BP2, SIRPA, TRPC4, PIK3CB, BMPR1A, FAM117B, NIPAL1, DCAF10, MINAR1, CERK, CREB1, BLOC1S5, FAM110C, SLX4, TEF, RASAL2, PPP1R3D, KCNK3, CRACD, RBFOX1, BAZ2B, S1PR1, FNBP4, ARF1, KLHL18, LIN54, RASSF3, DCAF8, TEX2, RNF44, PEAK1, HHIP, GAS2L3, TTC28, MTHFD2, EIF1, PLXDC2, SLC24A4, TTC14, KLF4, PLEKHA1, SLC45A4, EVX2, NPAS3, HMGA2, FZD10, NF2, PRRC2B, SORL1, MTMR9, NOTCH1, CCNJL, CASD1, NPTN, NUDCD3, ROBO2, DRGX, GAP43, ADRB1, WDR37, JPH2, EBAG9, PTGER4, PPP1R12A, ARHGEF17, MAN2A1, GPATCH8, TRIM36, PRDM16, ADO, H3-5, C6orf62, SESTD1, NFIC, CPEB3, CPEB1, CREB3L2, CACNA1H, SIK2, ARHGEF10, TAFA1, VWA5B2, MTF2, LRRC20, EPB41L4A, CHD9, KIFBP, SLC24A3, FUBP1, FRYL, RNF11, ELOVL6, WRNIP1, KLHL3, ZNF148, PPIP5K2, ENTPD4, GFPT2, DMXL1, CELF2, REV3L, LRP1B, DUSP1, RIMS2, CASKIN1, PRDM13, SNAPC1, SNAP91, SLC4A8, ATXN1L, CHMP7, FBXW7, LURAP1L, ZBTB34, SCUBE3, RAB23, RPS6KB1, SLC9A2, EVI5, GRAMD4, ZNF469, SREK1IP1, HMX3, NECTIN1, SOSTDC1, TENT4B, ATXN7, KCNC4, FOSL2, DIRAS1, STARD13, ZNF652, XPR1, AARS1, PTPRJ, DSCAML1, CAND1, NEFH, ADAMTSL1, IRS2, WASL, PPP1R12C, ZNF512B, FRMPD3, HOXC4, SMAD6, LRRC4, ABHD13, ZNF827, CALM3, TOB2, KPNA5, PHLPP2, NFIX, ASXL2, ZFHX3, MGLL, STRN3, TRIO, SLC32A1, PDZD8, BACH1, SKI, HAPLN1, MLLT10, ATP7A, CNNM4, TMEM143, GATA6, SLC1A1, AHCYL1, MYLIP, MARK1, CHGA, CD2AP, SNN, RGS3, PALM2AKAP2, SYT2, FHIP1B, STAG2, PPP1R37, HERPUD2, RAD21, WWP2, NEGR1, COL19A1, BCL9, MITF, BMPR2, LPP, KLF6, CPLX2, HDIP1, SNX2, CDC27, FMR1, EPG5, TGIF1, SCRG1, ADGRA2, RAB3C, DUSP5, CSMD3, TGFB2, RRBP1, ADGRB3, PDE10A, SPRYD4, SBNO1, DENND4B, CACNA1I, TPBGL, HAND2, ADCY3, GATAD2B, MYO5A, ZFC3H1, DUS2, FGB, SYNJ1, ANKRD13C, SOBP, NFYB, PCGF3, ARRDC4, CCSER2, DTX2, RSBN1, MOB4, SLC45A3, SYT1, UBE2Z, C11orf24, SLC37A3, PAX9, NUTF2, C11orf87, FREM2, MFHAS1, FAM76B, C8orf44-SGK3, NAV3, TAF1, DYRK2, ENTPD5, ATXN1, STX17, LMBR1L, PCDH7, SSBP3, DCC, NSMF, FOXN2, CNIH1, KAT7, CHST7, NFIB, LDLRAD4, PDS5A, GOLGA3, ATRX, GLRA1, VCL, PTF1A, SP4, DDX3X, CXXC4, FHL3, EZH2, SRPRA, NKX2-3, DACT1, FNIP2, ZBTB20, ARMC1, GOLGA1, INSYN2B, ZDHHC21, MBOAT2, PAWR, GATA2, KIF1B, SMARCA5, PPP6C, KLHL11, UGP2, SLC17A6, PAIP1, ADAMTSL3, PPM1H, ELFN2, MYLK, SLC25A16, ANKIB1, MYT1L, FBXO33, AKAP10, DNAJC27, REXO1, GRM2, CCT6A, TMEM87A, METAP1, ATXN3, HIPK1, CACNA1C, SHOX, TWIST1, RIC1, DCP1A, HNRNPU, RNF166, SKOR1, EXOC5, SEMA3A, SCN8A, CIC, CAMK2A, CLGN, TBX3, PRKAR1B, ABL2, RAD51D, GAN, HIPK3, ITGA6, CLEC16A, C2CD4C, STYX, ZFHX4, HERC3, E2F3, KCND2, ATP2A2, LRCH1, GRK5, PCMTD1, ANP32E, PHF3, ZC2HC1A, FOXP4, AQP2, SLC4A10, TMEM200B, UPF2, FOXG1, COL5A1, MEF2D, MYH9, PDE8A, SLC16A10, ADAM10, UBASH3B, ARK2N, N4BP2, INAFM1, PTPRK, KRT1, PPARGC1B, KMT5B, DKK3, ALPK3, DCAF6, SPHK2, GRAMD1B, ZBTB10, FBXO32, MYO1B, GXYLT1, BICRAL, CXXC5, HECW1, NR4A3, SOCS6, RAP1B, TMF1, SLC2A3, SH3PXD2A, FBN1, AXL, RPS6KA4, DNMT3A, SMAD7, PEX3, COL27A1, KBTBD8, ZEB2, REST, SAR1B, TTBK2, INSL5, ADAM19, ITGAV, DESI1, NSG1, ARRDC3, ELOA, NSF, HEG1, PAFAH1B1, USP45, EIF5B, H3-3B, AP5M1, DLGAP2, NETO1, NAA50, HERC2, CDKN1C, FAR1, NFIA, TUB
